Paper: PMC2954166
Gene lists read by software from the paper's tables and supplementary files (Rummagene). Names were converted to human gene symbols, whatever the organism studied; row order is not kept.

Column: pone.0013314.s001.xls-ON-gene_126
Caption: **File S1**  List of all SNPs genotyped in Ontario, Newfoundland and Seattle samples.(0.06 MB XLS)  Click here for additional data file
Genes (5): EPM2AIP1 GOLGA4 LRRFIP2 MLH1 TRANK1
